Paper: PMC8131504
Source: Rummagene, which extracts columns of genes from supplementary tables. Genes are given as human symbols even where the study used another organism, and not in the table's order.

Column: Table_2.docx-0-Gene
Caption: All primary and metastatic lesions of the five patients were sequenced (Figure 2, **Supplementary Table 2**)  Click here for additional data file
Genes (23): APC ATRX AXIN2 CARD11 EPHA2 ETV1 FANCM FGFR3 KRAS MEN1 PIK3CA PLA2G1B PRSS1 PRSS8 RARA RNF43 SIK1 SMAD4 SMARCB1 SPINK1 TET1 TP53 TSC2

Column: Table_1.docx-0-Supplementary_Table_1_450_Panel_Current_Gene_List
Caption: in cancer (a 450 oncogene sequencing panel was used; gene names are listed in **Supplementary Table 1**)  Click here for additional data file
Genes (63): ABL1 ACVR1B ALK APC AR AXIN2 BCR BRCA1 BRCA2 CBFB CDH1 CDK12 CIC CSF1 CSF1R CYLD DDR2 EMSY FANCA FEN1 FGF12 FGFR1 FH FRS2 GATA6 GNAS HCK HTATIP2 INHBA KDM5B KDR KMT2D MAGI2 MEF2B MEN1 MERTK MYB NCOA2 NF2 NOTCH3 NTRK3 PARP1 PBRM1 PDGFRA PIK3R1 PRDM1 PTPN11 RAD51D RB1 RELA RET RUNX1 SMARCA4 SPEN SPINK1 STK24 TENT5C TET2 TNFAIP3 TNFSF13B WEE2 XRCC2 ZNF750

Column: Table_1.docx-0-Supplementary_Table_1_450_Panel_Current_Gene_List_1
Caption: in cancer (a 450 oncogene sequencing panel was used; gene names are listed in **Supplementary Table 1**)  Click here for additional data file
Genes (65): ABL2 ACVR2A AKT3 APEX1 ARFRP1 ATM BAP1 BIRC5 BRCA2 BTK CBL CDK8 CFTR COL1A1 CSK CYP17A1 DDR1 EGFR EP300 ETV1 FANCC FAS FGF14 FGFR1 FGFR2 FLCN FUBP1 GID4 GRIN2A HDAC9 HSP90AA1 INPP4B KDM5C KIT KRAS MAP2K4 MET MGMT MITF MLH1 NCOR1 NOTCH1 NOTCH4 NSD2 NUP93 PALB2 PDGFRA PIK3R2 PMS2 PREX2 QKI RAD52 RAF1 RELB RET ROS1 RUNX1T1 SMARCB1 SPOP STK11 SUFU TET3 TNFRSF14 TNK2 XRCC3

Column: Table_1.docx-0-Supplementary_Table_1_450_Panel_Current_Gene_List_2
Caption: in cancer (a 450 oncogene sequencing panel was used; gene names are listed in **Supplementary Table 1**)  Click here for additional data file
Genes (65): ADAM29 ALK ARID1A ARID2 BARD1 BCL2 BCL2L1 BLK BRIP1 CCN6 CCND1 CCND2 CDKN1A CHEK2 CRBN CSNK1A1 CYP2D6 DDR2 EPHA3 ETV4 FANCD2 FAT1 FGF19 FGFR2 FGFR3 FLI1 FUS GLI1 GRM3 HGF IDH1 IRF2 KDM6A LCK LMO1 MAP3K1 MLH1 MPL MRE11 MS4A1 NFE2L2 NOTCH2 NPM1 PAK3 PDCD1LG2 PDGFRB PKD2 PMS2 POLB PRKACA RAC1 RAD54B RARA RHBDF2 RHOA RXRA SIK1 SMARCD1 SPTA1 SYK TFE3 TOP1 TP53 TSC1 ZNF217

Column: Table_1.docx-0-Supplementary_Table_1_450_Panel_Current_Gene_List_3
Caption: in cancer (a 450 oncogene sequencing panel was used; gene names are listed in **Supplementary Table 1**)  Click here for additional data file
Genes (63): ADGRA2 ARAF ARID1B ASXL1 BCR BLM BMX CCND3 CDKN1B CHEK1 CREB3L1 CTCF DICER1 EGFR EPCAM EPHA5 ERBB4 ETV5 FANCE FAT3 FGF23 FGFR3 FGFR4 FLT4 GABRA6 GLI2 GSK3B IDH2 IGF1R IRF4 KEAP1 LIMK1 LRP1 MAP3K13 MRE11 MSH2 MST1R MYB NFIB NR4A3 NRG1 PDGFB PIK3CA PLA2G1B PRKAR1A PRKDC PRKN PRSS1 RAD54L RANBP2 RET RICTOR SDHA SETD2 SMO SNCAIP SS18 TAF1 TGFBR1 TPMT TSC1 TSC2 WT1

Column: Table_1.docx-0-Supplementary_Table_1_450_Panel_Current_Gene_List_4
Caption: in cancer (a 450 oncogene sequencing panel was used; gene names are listed in **Supplementary Table 1**)  Click here for additional data file
Genes (65): AKT1 ATF1 ATM AXL BCL2L2 BMPR1A BRAF BRD4 CCNE1 CDK4 CDKN2C CHEK2 CREB3L2 CTNNA1 DNMT3A EPHA2 EPHA7 ETV1 ETV6 FANCA FANCF FAT4 FGF3 FGR FOS GATA1 GLI3 H3-3A IGF2 IRS2 ITK JAK2 KEL LRP1B LYN MCL1 MSH2 MSH6 MTOR MYC NFKBIA NRAS NTRK1 PARP2 PDK1 PIK3CD PLCG2 PRKCI PTEN RAD50 RARA RB1 RNF43 ROS1 SDHB SF3B1 SOCS1 SRC SSX1 TBX3 TGFBR2 TSC2 TSHR VEGFA XIAP

Column: Table_1.docx-0-Supplementary_Table_1_450_Panel_Current_Gene_List_5
Caption: in cancer (a 450 oncogene sequencing panel was used; gene names are listed in **Supplementary Table 1**)  Click here for additional data file
Genes (61): AKT2 ATR AURKA BCL2 BCL6 BRCA1 BTG1 CD79A CDK6 CEBPA CREBBP CTNNB1 DAXX DOT1L EPHB1 ETV4 FANCC FANCG FBXW7 FGF4 FLT1 FOXL2 GATA2 GNA11 HNF1A IKBKE JAK1 JUN KIT KLHL6 LRP2 MDM2 MSH6 MUTYH MYCL NEK11 NKX2-1 NRG1 NTRK2 PARP3 PIK3C2B POLD1 PRSS8 PTEN RAD50 RAD51 RBM10 ROCK1 SDHC SLIT2 SMAD4 SOX10 SRMS SS18 STAG2 TCF7L2 TIE1 TYK2 VHL XPO1 YES1

Column: Table_1.docx-0-Supplementary_Table_1_450_Panel_Current_Gene_List_6
Caption: in cancer (a 450 oncogene sequencing panel was used; gene names are listed in **Supplementary Table 1**)  Click here for additional data file
Genes (61): AKT3 ATRX AURKB BCOR BRAF BRCA2 CAMTA1 CD79B CDKN2A CHD2 CRKL CUL3 DPYD EPCAM ERBB3 ERG ETV5 EZH2 FANCD2 FANCL FEV FGF6 FLT3 FOXO1 GATA3 GNA13 HRAS IKZF1 JAK2 KAT6A KMT2A LZTR1 MDM4 MET MYCN NBN NOTCH1 NRG3 NTRK1 NTRK3 PARP4 PIK3CB POLE PTCH1 PTK6 RAD51B RAD51C RECQL ROCK2 SDHD SMAD2 SOX2 STAT3 TEK TERT TIPARP TMPRSS2 TOP2A U2AF1 XRCC2 ZBTB2

Column: Table_1.docx-0-Supplementary_Table_1_450_Panel_Current_Gene_List_7
Caption: in cancer (a 450 oncogene sequencing panel was used; gene names are listed in **Supplementary Table 1**)  Click here for additional data file
Genes (62): AMER1 AXIN1 BARD1 BCORL1 BRCA1 BRD4 BRIP1 CARD11 CDC73 CDKN2B CHD4 CRLF2 CXCR4 EGF ERBB4 ERCC1 ERRFI1 ETV6 FAM135B FANCG FANCM FGF10 FGF7 FOXP1 FYN GATA4 GNAQ HSD3B1 IL7R JAK3 KDM5A KMT2C MACC1 MAP4K5 MED12 MSH2 MYD88 NF1 NOTCH2 NSD1 NTRK2 PALB2 PAX5 PDGFB PIK3CG PPP2R1A PTK2 RAD51C RAD51D RAF1 REL RPTOR SMAD3 SMAD4 SOX9 STAT4 TET1 TMPRSS2 TNFSF11 UGT1A1 WEE1 ZNF703
